Paper: PMC8826675
Gene lists read by software from the paper's tables and supplementary files (Rummagene). Names were converted to human gene symbols, whatever the organism studied; row order is not kept.

Column: 12943_2022_1527_MOESM2_ESM.docx-7-Associated_Genes
Caption: The overall workflow for this study is illustrated in Supplementary Fig. **1**  Additional file 2: Supplementary Table 1. Clinicopathologic characteristics of Gastric Cancer (GC) patients in a pilot tissue validation cohort. Supplementary Table 2. Clinicopathologic characteristics of serum training and validation cohorts. Supplementary Table 3. List of divergent primers designed against candidate circRNAs in this study. Supplementary Table 4. Summary of diagnostic performance of individual circRNAs in tissue validation cohort. Supplementary Table 5. Summary of diagnostic performance of individual circRNAs in serum training cohort. Supplementary Table 6. Univariate analysis of individual circRNA candidates in serum training cohort. Supplementary Table 7. Summary of diagnostic performance of individual circRNAs in serum validation cohort. Supplementary Table 8. Details of candidate circRNAs discovered and validated in this study
Genes (9): ASAP2 CDIN1 DONSON FOXRED1 JPT1 MRPL35 MYH14 NSUN2 SANBR
